Gene lists read by software from the paper's tables and supplementary files (Rummagene). Names were converted to human gene symbols, whatever the organism studied; row order is not kept.

Genes (37): TBP, HNF1A, MTTP, LDLR, PPARA, ABCC6, UGT1A7, APOA2, TCF7L2, GPR39, PCSK9, ABCG8, CYP2D6, MYC, CYP7A1, UGT2B7, KCNJ11, MMP7, APOC3, APOA1, ACAT2, GFER, CYP27A1, NPC1L1, CYP3A4, AKR1C4, AFP, CYP2B6, ABCG5, CYP2C9, NR1I2, CDKN1A, SERPINC1, CEACAM1, LIPC, CYP2C8, APOB
Column: 12882_2026_5334_MOESM1_ESM.xlsx-Table_1A_Fig3C_targets-Supplementary_Table_1A_TRRUST-curated_HNF4A_target_genes_used_for_Figure_3C

Genes (91): F7, APOB, SPRY2, ASGR1, SLC20A2, FGFR2, KL, NR1I2, FGFR1, A2M, SOCS3, ALB, FGA, APOA1, CCL2, DUSP5, ORM2, CEBPA, ORM1, CXCL3, AGXT, ITIH4, TNF, C9, TF, KNG1, C4B, TTR, LBP, CYP2C19, HNF4A, PCK1, FBP1, C4A, HP, PTGS2, C8B, F10, MTTP, APOA2, CYP2C9, ETV5, SAA1, C3, C8A, ALPL, FOSB, SERPINA1, SERPINC1, EGR1, DUSP6, PROS1, FGF23, JUNB, RUNX2, FGB, SLC2A2, F2, IER3, PPARA, ENPP1, FOS, APOH, CYP3A4, SPRY4, XPR1, APCS, IL6, IL1B, HPD, JUN, FABP1, SPP1, TAT, NFKBIA, MGP, PON1, SAA2, HNF1A, RELA, ICAM1, F9, APOC3, CXCL2, CRP, FGG, PROC, ETV4, SLC10A1, CXCL8, SLC20A1
Column: 12882_2026_5334_MOESM1_ESM.xlsx-Table_1B_Fig3D_modules-Unnamed_1

Paper: PMC13811031
